Gene lists read by software from the paper's tables and supplementary files (Rummagene). Names were converted to human gene symbols, whatever the organism studied; row order is not kept.

Genes (8): ATP5PF, F10, F2, F3, F5, F7, F8, F9
Column: polymers-16-02517.nxml-Table_1-Independent_Variable

Paper: PMC11398249
